Gene lists read by software from the paper's tables and supplementary files (Rummagene). Names were converted to human gene symbols, whatever the organism studied; row order is not kept.

Genes (824): A2M, AAK1, AARS1, AATF, ABCE1, ABCF1, ABHD10, ACAA1, ACOX1, ACTN1, ACTN4, ACTR2, ACTR3, ADCY5, ADNP, ADSS2, AFDN, AGL, AGPS, AGRN, AHCTF1, AHNAK, AHNAK2, AHR, AIP, AKAP12, AKR1A1, AKT2, ALDH18A1, ALDH3A2, ANLN, ANXA6, AP1M1, AP2A1, AP3B1, APOL2, APOO, AQR, ARCN1, ARHGAP1, ARHGAP29, ARHGEF7, ARID1B, ARMC1, ARMC9, ARNT, ARPC1A, AS3MT, ASF1A, ASL, ASPH, ASS1, ATAD3A, ATAD5, ATP1A1, ATP1B1, ATP1B3, ATP2A2, ATP2B1, ATP5F1A, ATP6V0D1, ATP6V1B1, BAG2, BAZ1B, BCAP31, BCKDHA, BCLAF1, BLVRA, BLVRB, BNIP1, BRI3BP, BSG, BYSL, BZW2, C3, C9orf72, CA2, CAD, CALCOCO2, CAP1, CAP2, CAPN1, CAPZA1, CAPZA2, CARMIL1, CARS1, CBX8, CC2D1B, CCDC51, CCDC59, CCSER2, CCT5, CDC123, CDC37, CDC42, CDC42BPA, CDC42BPB, CDC73, CDK13, CDK6, CDKN2AIP, CELF1, CEP170B, CEP41, CFL2, CGGBP1, CHAMP1, CHD4, CHRAC1, CIT, CKMT1A, CLGN, CLIC4, CLPX, CLUH, CMAS, CNOT1, CNOT12, CNP, CNTNAP4, COLGALT1, COPB2, COPG1, COPS2, COX5A, CPA4, CPSF1, CRABP2, CRKL, CSTB, CSTF1, CTNNA1, CTPS1, CWC27, CYFIP2, DARS1, DCAF7, DCBLD2, DCTN1, DCTN2, DDX1, DDX21, DDX23, DDX24, DDX39A, DDX39B, DDX42, DDX46, DDX47, DDX6, DESI2, DHFR, DHPS, DHRS3, DHX15, DHX29, DHX30, DHX36, DHX40, DHX9, DIAPH1, DICER1, DIDO1, DIS3, DLGAP5, DMAC1, DMD, DNAAF5, DNAJB1, DNAJC10, DNAJC7, DNAJC8, DNMT3A, DNPH1, DNTTIP2, DOCK1, DOHH, DR1, DSC2, DST, DUSP3, DYNC1H1, DYNC1I2, DYNLT3, ECHDC1, ECPAS, ECSIT, ECT2, EDC4, EEA1, EEF2, EFTUD2, EGFR, EHD1, EIF2AK2, EIF2B1, EIF2S3, EIF3B, EIF4A2, EIF4G1, EIF4G3, ENDOG, ENO1, EPB41L2, EPB41L3, EPHA2, EPHX1, EPRS1, EPS8, EPS8L2, ERAL1, ERBIN, ERCC2, ERP44, ESS2, ETFB, ETHE1, EXOC4, EXOSC10, FAF1, FAM111A, FAM50A, FANCI, FASN, FASTKD4, FASTKD5, FAT1, FBXW8, FDXR, FERMT2, FGD1, FHL2, FKBP4, FLII, FLNA, FLNB, FLNC, FN1, FNBP1L, FNTA, FOXRED1, FTO, FXR1, GALNT1, GALNT2, GANAB, GAPDH, GAPVD1, GATAD2A, GBA1, GBE1, GBF1, GCC2, GCFC2, GCLC, GCSH, GEMIN4, GFUS, GHITM, GIGYF1, GLG1, GLO1, GLUL, GMPS, GNAS, GNL3, GNS, GOLGA3, GOLPH3, GOT1, GPHN, GPI, GPRC5A, GRHPR, GRSF1, GSDME, GSS, GSTCD, GTF3C1, GTPBP1, GYS1, HACD3, HAGH, HAT1, HAUS6, HDGF, HEATR1, HERC4, HGS, HLTF, HMGN5, HNRNPA1, HNRNPA2B1, HNRNPH2, HNRNPK, HNRNPM, HNRNPU, HPS6, HRAS, HSDL2, HSP90AA1, HSP90B1, HSPA1A, HSPA4, HSPA5, HSPA8, HSPB1, HSPD1, HSPE1, HTATSF1, HTT, HYI, IARS1, ICE1, IDE, IDH1, IFT27, IGBP1, IGF2BP3, IK, IL18, ILF2, ILF3, ILRUN, IMMT, IMP3, IPO4, IPO5, IQGAP1, IQGAP3, IRS1, IRS2, ITGAV, ITGB4, JARID2, JPT2, KARS1, KATNB1, KDM5C, KIF3A, KLC2, KLHDC4, KNL1, KPNA2, KPNB1, KTN1, LAMB1, LAMTOR2, LAMTOR3, LARP7, LARS2, LIMA1, LMNA, LMNB1, LMNB2, LPCAT1, LPCAT2, LRPPRC, LRRFIP2, LSM14A, LTN1, LZIC, LZTR1, MACF1, MAGEB2, MAGED1, MAGED2, MAGOHB, MAN1A1, MAP1B, MAP1S, MAP4, MAP7D3, MAPK1, MARCHF5, MARK2, MAT2A, MATR3, MAVS, MBD2, MBLAC2, MCM2, MCM6, MCM7, MCMBP, MDC1, MDN1, MEAK7, MED16, METTL3, MGME1, MGST1, MICAL2, MMAB, MMP14, MMS19, MMUT, MPC2, MPDU1, MRC2, MRE11, MRFAP1, MRPL58, MRPS2, MRPS23, MRPS31, MSN, MTA2, MTCH2, MTDH, MTHFD1, MTHFD1L, MTMR3, MTOR, MTREX, MTRR, MVP, MYBBP1A, MYCBP2, MYH9, MYL12B, MYO1C, MYOF, NAA10, NAA15, NAA16, NAMPT, NAPA, NARS2, NAV1, NCAPD2, NCAPD3, NCAPG, NDUFA13, NDUFAF1, NDUFS1, NEDD4L, NELFB, NES, NFU1, NIBAN2, NLRP13, NNT, NOL11, NOL9, NOLC1, NOMO2, NOP2, NOP53, NOP56, NOP58, NPC2, NPLOC4, NPM3, NQO1, NRBP1, NRDC, NSFL1C, NSUN2, NTHL1, NUB1, NUBPL, NUDT1, NUFIP1, NUP210, NUP50, OCRL, OGT, OPA1, ORC2, OXCT1, P3H1, PA2G4, PABPC1, PACSIN2, PAICS, PAIP1, PALLD, PALM2AKAP2, PARN, PARP1, PARP4, PCBP3, PCNP, PCYOX1, PCYT2, PDCD11, PDCD5, PDCD6IP, PDE4DIP, PDIA3, PDLIM5, PDS5A, PDXK, PDZD8, PEAK1, PEPD, PES1, PFKM, PFKP, PGAM1, PGGT1B, PGM1, PGM2, PGM3, PHB2, PHLDB1, PHLDB2, PHPT1, PJA2, PKM, PKP3, PLBD2, PLEC, PLOD1, PLXNB2, PML, PMPCA, PNKD, POLD1, POLR1B, POLR2B, POLR3A, POLR3D, POP1, PPCS, PPHLN1, PPIA, PPM1A, PPP1R8, PPP2R5D, PPP4R1, PPP4R2, PPP6R3, PPWD1, PRC1, PRDX4, PREP, PRKDC, PRMT1, PRPF19, PRPF3, PRPF4, PRPF8, PRPS2, PRRC2A, PRRC2C, PSAP, PSIP1, PSMC5, PSMD1, PSMD10, PSMD12, PSMD13, PSMD14, PSMD2, PSMD4, PSMD6, PSME1, PSPC1, PTBP3, PTGR2, PTGR3, PTK2, PTPN12, PTPRK, PTRHD1, PTTG1IP, PUM1, PUM3, PUS7, PWP1, PYM1, QRSL1, RAB11B, RAB18, RAB25, RAB3GAP2, RAB6A, RAB9A, RABL6, RAD51AP1, RAI14, RALY, RANBP2, RANBP6, RANGAP1, RAP1GDS1, RAPGEF6, RAVER1, RBBP9, RBM25, RBM39, RBMXL2, RBPMS, RCC1, RCN2, RFC2, RHOB, RIF1, RNF2, ROCK1, ROCK2, RPF2, RPL13, RPL18, RPL37A, RPL38, RPL6, RPL8, RPN1, RPRD1A, RPS13, RPS18, RPS25, RPS4X, RSF1, RSL1D1, RTN4, RUFY1, RUVBL1, SART1, SART3, SCFD1, SCRIB, SCYL1, SDAD1, SDHA, SEC13, SEC23A, SEC24A, SEC24B, SEC63, SEPHS1, SERBP1, SERPINB5, SETDB1, SETMAR, SF3A2, SF3B3, SFN, SFPQ, SH3GLB2, SH3KBP1, SHMT2, SKIC3, SKIC8, SLC12A2, SLC25A13, SLC25A3, SLC3A2, SLC4A2, SLC7A1, SMAP1, SMARCC1, SMC1A, SMC2, SMC3, SMC5, SNAP29, SNRNP200, SNRPB, SNRPF, SNX12, SNX17, SNX5, SOD2, SOWAHC, SPAG9, SPCS1, SPEN, SPPL2B, SPTAN1, SPTBN1, SPTLC1, SPTLC2, SRM, SRP54, SRP68, SRPRA, SRRM2, SRRT, SRSF11, SRSF5, ST13, STAU1, STIM1, STRBP, STXBP3, SUCLA2, SUCLG2, SUGT1, SULT1A1, SUMO1, SUMO3, SUPT6H, SYNCRIP, SYNGR2, TAX1BP3, TBK1, TCEAL4, TCERG1, TCP1, TECR, TFG, TGM2, TGOLN2, THEM4, THOC2, THY1, TIAL1, TIGAR, TIMM44, TJP1, TJP2, TKFC, TKT, TLN1, TM9SF3, TM9SF4, TMEM11, TMEM165, TMTC3, TNPO3, TOMM34, TOMM70, TONSL, TOP2A, TOPBP1, TP53BP1, TP53I3, TPI1, TPM3, TPM4, TPP1, TPP2, TPR, TRADD, TRIM25, TRIM28, TRIOBP, TRIP11, TRMT1, TSC22D2, TSEN2, TSR2, TSSC4, TTI1, TUBA1B, TUBA4A, TUBB3, TUBG1, TUBGCP2, TUBGCP3, TUFM, TWF1, TXLNA, TXNL1, TYMS, U2AF2, U2SURP, UACA, UAP1, UBA1, UBA2, UBA6, UBAP2L, UBE2L3, UBE2L6, UBL5, UBR4, UBTF, UBXN7, UHRF1, UNC45A, UNG, UPF2, UQCRB, URB2, USP10, USP11, USP14, USP16, USP34, USP39, USP7, USP9X, UTP14A, UTP20, UTRN, UXT, VARS1, VASP, VCAN, VCL, VPS33B, VPS39, WARS2, WASF1, WASHC3, WASHC5, WDR12, WDR26, WNK1, XPO1, XPO7, XRCC1, XRCC6, YARS1, YBX3, YLPM1, YTHDC2, YWHAB, YWHAQ, YWHAZ, ZC3H11A, ZC3H15, ZDHHC20, ZFR, ZMYM4, ZNF132, ZNF277, ZW10, ZYX
Column: 41467_2026_76929_MOESM3_ESM.xlsx-2_-_Significant_Proteins-GeneSymbol

Genes (794): AAGAB, AARS1, ABCE1, ABHD10, ACAD9, ACAT1, ACIN1, ACLY, ACO2, ACOT7, ACP1, ACTN2, ACTN4, ACTR1A, ACTR3B, ADIRF, AGK, AHCY, AIFM1, AIMP1, AIMP2, AKAP12, AKAP8L, AKR7A2, AKT1S1, ALDH1A3, ALDH1B1, ALDH2, ALDH7A1, ALDOA, ALDOC, ALYREF, AMPD2, ANKRD17, ANP32A, ANXA3, ANXA6, AP2M1, AP3D1, API5, APOA1, APRT, ARF1, ARF4, ARF5, ARHGAP17, ARHGDIA, ARL1, ARL6IP4, ARL8B, ARPC2, ARPC3, ATAD3B, ATOX1, ATP1A1, ATP2A2, ATP2B1, ATP2B4, ATP5F1A, ATP5F1B, ATP5MC3, ATP5MG, ATP5PB, ATP5PD, ATP5PO, ATP6V1C1, ATXN10, BASP1, BAX, BCLAF1, BID, BOLA2B, BYSL, BZW2, CALD1, CALM2, CAMK1, CAMK2D, CAND1, CANX, CAP1, CAPNS1, CAPZA1, CAPZA2, CAPZB, CARM1, CAV1, CBFB, CBR3, CBS, CBX1, CBX3, CCAR2, CCNK, CCT3, CCT7, CCT8, CD9, CDK1, CDK13, CDKN2A, CFAP298, CHP1, CIRBP, CISD2, CKB, CLIC4, CLINT1, CLPP, CLTA, CLTC, CMPK1, CNDP2, CNN2, CNP, CNTNAP4, COA3, COMMD6, COMMD8, COPA, COPB1, COPE, COPG1, COPZ1, COTL1, COX4I1, CPNE1, CPNE3, CPOX, CRABP2, CRK, CRKL, CS, CSE1L, CSNK1A1, CSNK2A1, CSNK2A2, CSTF2T, CTNNA1, CTNNBL1, CTTN, CUL4B, CYB5B, CYB5R3, CYCS, CYRIB, DAG1, DAP3, DARS2, DBN1, DBNL, DCAF7, DCPH1, DCTN1, DCTN2, DCTPP1, DCUN1D1, DDB1, DDT, DDX1, DDX17, DDX21, DDX39B, DDX3X, DDX5, DEK, DES, DFFA, DHFR, DHX15, DHX9, DKC1, DLD, DNAJA2, DNAJA3, DNAJC7, DNAJC9, DNM2, DNMT1, DNPH1, DRAP1, DSG2, DUT, DYNC1H1, DYNC1I2, EBNA1BP2, ECI1, EDC4, EDF1, EEF1A1, EEF1A2, EEF1B2, EEF1D, EFHD2, EHD2, EHD4, EIF1, EIF1AX, EIF2A, EIF2S2, EIF2S3B, EIF3B, EIF3E, EIF3F, EIF3G, EIF3H, EIF3I, EIF3J, EIF4A2, EIF4B, EIF5, EIF5AL1, EIF5B, ELOB, ELP3, ENAH, ENO2, ENSA, EPB41L2, EPCAM, EPRS1, ERP44, ESD, ETFA, EXOSC9, FABP5, FAHD1, FAM3C, FAM50A, FARSB, FBXO2, FDXR, FH, FIS1, FLNA, FLNB, FTSJ3, G3BP1, GAK, GANAB, GAPDH, GARS1, GART, GDI1, GDI2, GEMIN4, GFUS, GLOD4, GLRX, GLRX3, GLUD1, GLYR1, GNA11, GNB4, GNS, GOT2, GPI, GRSF1, GRWD1, GSPT1, GSTO1, GSTP1, GTPBP4, H1-0, H1-3, H2AC25, H2AX, H2AZ1, H2BC1, H2BC13, H3-4, H4C16, HADHA, HADHB, HDAC2, HDGFL2, HDHD5, HDLBP, HIBADH, HK1, HLA-A, HMBS, HMGA1, HMGA2, HNRNPA1, HNRNPA2B1, HNRNPA3, HNRNPF, HNRNPH1, HNRNPH3, HNRNPK, HNRNPM, HNRNPR, HNRNPU, HNRNPUL2, HP1BP3, HPCAL1, HSD17B10, HSD17B4, HSP90AA1, HSP90B1, HSPA1B, HSPA4, HSPA4L, HSPA6, HSPA8, HSPA9, HSPB1, HSPE1, HSPH1, HYOU1, IDE, IDH3A, IMMT, IMPA1, IMPDH1, IPO4, IPO5, IPO7, IPO9, IQGAP1, IRS4, ISOC1, ISYNA1, ITGB1, ITPA, JMJD6, JPT1, KCTD12, KDM3B, KHSRP, KIF5A, KIFBP, KPNA3, KPNA4, KPNA5, LAGE3, LAMP2, LAP3, LARS1, LDHA, LDHB, LGALS1, LGALS3, LIG1, LIN7A, LMAN2, LMNA, LMNB1, LONP1, LRRC59, LSM1, LSM12, LSM14B, LSM2, LSM8, LTA4H, LUC7L3, LZIC, MACROH2A1, MACROH2A2, MAGEB2, MAGOHB, MAP4, MAPK1IP1L, MATR3, MCM5, MCM6, MCM7, MDH2, ME1, MPI, MRPL12, MRPL40, MRPL47, MRPL49, MRPS25, MRTO4, MSN, MT-ND2, MTAP, MTCH2, MTHFD1, MTOR, MTPN, MVP, MXRA7, MYH10, MYH14, MYLK, MYO1C, MYO6, MYOF, NAA15, NAMPT, NANS, NAP1L1, NAP1L4, NARS1, NASP, NDUFA10, NDUFA13, NDUFA5, NDUFA9, NDUFB4, NDUFS2, NDUFS3, NDUFV2, NEFL, NFKB1, NHP2, NME2, NMT1, NOC2L, NOLC1, NOP2, NOP56, NOP58, NOSIP, NPEPPS, NPM1, NQO1, NRDC, NSFL1C, NSUN2, NT5DC1, NUCB1, NUDC, NUDCD2, NUDT21, NUDT5, NUMA1, NUP160, NUP62, NXN, OAT, OGDH, OLA1, OTUB1, P4HB, PA2G4, PABPC1, PABPC4, PACSIN2, PAFAH1B3, PAK2, PARK7, PARP1, PCBP3, PCNA, PDCD11, PDCD5, PDCD6IP, PDIA3, PDXDC1, PELP1, PFAS, PFDN2, PFDN4, PFDN5, PFKM, PFN1, PGAM1, PGK1, PGM2, PHB1, PHB2, PHGDH, PHPT1, PITPNB, PKM, PLCH1, PLEC, PLOD1, PLS3, PMPCB, PNP, PNPO, POLE3, POP1, POTEF, PPA2, PPAT, PPIA, PPIF, PPM1A, PPP1R12A, PPP1R7, PPP5C, PPT1, PRDX1, PRDX2, PRDX3, PRDX4, PRDX5, PRKACA, PRKAR1A, PRKCSH, PRMT1, PRMT5, PRP4K, PRPF8, PRPSAP2, PRRC2C, PSMA2, PSMA4, PSMA6, PSMA7, PSMB1, PSMB3, PSMB5, PSMB6, PSMC2, PSMC3, PSMC5, PSMC6, PSMD1, PSMD13, PSMD14, PSMD2, PSMD4, PSMD6, PSME1, PSME2, PSME3, PSMF1, PTBP1, PTMS, PUF60, PYCR2, PYGL, RAB14, RAB1A, RAB1B, RAB5C, RAB7A, RACK1, RAD23B, RAN, RANBP2, RANBP3, RAP1B, RAP2B, RARS1, RAVER1, RBBP4, RBBP7, RBM14, RBM25, RBM39, RBM8A, RBMY1E, RCC1, RCC2, RCN1, RDX, RELA, RMDN1, RNASEH2A, RNPEP, RNPS1, RPA3, RPL10, RPL12, RPL13, RPL13A, RPL15, RPL17, RPL22, RPL23, RPL24, RPL26, RPL27, RPL30, RPL31, RPL34, RPL35A, RPL36A, RPL37, RPL37A, RPL3L, RPL6, RPL7, RPL7L1, RPL8, RPLP0, RPLP2, RPN1, RPN2, RPRD1A, RPRD1B, RPS10, RPS12, RPS13, RPS14, RPS15A, RPS18, RPS19, RPS2, RPS20, RPS23, RPS25, RPS26, RPS27, RPS3, RPS3A, RPS4X, RPS6, RPS7, RPS9, RPSA2, RRBP1, RRM1, RTN4, RTRAF, RUVBL1, S100A11, S100A13, S100A16, SAE1, SAMHD1, SARNP, SARS1, SCD, SCFD1, SCP2, SCRIB, SDHA, SEC23IP, SEPTIN11, SEPTIN6, SEPTIN7, SEPTIN9, SERPINC1, SERPINH1, SET, SF3A1, SF3B2, SF3B3, SF3B4, SF3B5, SFN, SFPQ, SGTA, SH3GLB2, SHMT2, SKA1, SKIC8, SKP1, SLC16A1, SLC25A3, SLC25A31, SLC25A5, SLC25A6, SLC3A2, SLIRP, SMARCA4, SMU1, SND1, SNRNP70, SNRPA, SNRPA1, SNRPB2, SNRPD2, SNU13, SNX2, SOD2, SON, SORD, SPTBN2, SPTBN4, SRP14, SRP72, SRP9, SRRM1, SRRM2, SRRT, SRSF1, SRSF4, SRSF8, SRSF9, SSBP1, SSRP1, ST13, STAU1, STK39, STMN1, STMN2, STOML2, SUCLG1, SUPT5H, SYNCRIP, TARS1, TBC1D9B, TBCA, TBCB, TCEA1, TCOF1, TCP1, TFAM, TFG, TFRC, THRAP3, TIGAR, TIMM10, TIMM50, TK1, TLN2, TMED10, TMEM70, TOP2B, TPD52L2, TPI1, TPM1, TPM3, TPR, TRA2B, TRAP1, TRAPPC3, TRIM28, TRIM72, TRIP12, TRIP6, TSFM, TSN, TSPO, TSR1, TUBB, TUBB2A, TUBB3, TUBB4B, TUBB6, TUBG2, TWF1, TWF2, TXN, TXNDC17, TXNL1, TXNRD1, U2AF2, UBAP2L, UBC, UBE2K, UBE2L3, UBE2M, UBE2N, UBE2O, UBE2V1, UBLCP1, UBQLN2, UBQLN4, UBR7, UBXN1, UCHL1, UCHL3, UGP2, UMPS, UNC45A, UQCRB, UQCRC1, UQCRC2, UQCRFS1, UTP14A, UTP3, VARS1, VASP, VAT1, VDAC1, VDAC2, VDAC3, VIM, VPS4B, VRK1, WARS1, WDR1, WDR3, WDR77, XPNPEP1, XPO1, XPO5, XRCC6, YBX1, YBX3, YWHAB, YWHAE, YWHAG, YWHAH, YWHAQ, YWHAZ, YY1, ZNF207, ZNF593, ZNG1A, ZYX
Column: 41467_2026_76929_MOESM4_ESM.xlsx-3_-_800_Peptides-Gene

Genes (2095): AAAS, AAK1, ABCA2, ABCF1, ABI1, ABI2, ABL1, ABL2, ABLIM1, ABLIM2, ABLIM3, ABR, ACAP2, ACBD3, ACIN1, ACLY, ACOT8, ACSBG1, ACSL3, ACSS2, ACTG1, ACTN4, ACTR1A, ACTR3B, ADAM22, ADAR, ADCY1, ADCY2, ADCY6, ADCY9, ADD1, ADD2, ADD3, ADGRA1, ADGRB2, ADGRB3, ADGRG1, ADGRL1, AFDN, AFTPH, AGAP1, AGAP2, AGAP3, AGFG1, AGTPBP1, AHCYL2, AHNAK, AHNAK2, AHSA1, AHSG, AIF1, AJM1, AK1, AK5, AKAP1, AKAP10, AKAP11, AKAP12, AKAP13, AKAP5, AKAP6, AKAP9, AKR7A2, AKT1, AKT3, ALAD, ALDH1L1, ALDH5A1, ALDH9A1, ALDOA, ALDOC, ALG3, ALPL, ALS2, AMER2, AMER3, AMOT, AMPH, ANAPC1, ANK1, ANK2, ANK3, ANKFY1, ANKIB1, ANKLE2, ANKRD13D, ANKRD24, ANKRD34A, ANKS1A, ANKS1B, ANLN, ANXA5, ANXA6, AP1B1, AP1G1, AP1S1, AP2A1, AP2A2, AP2B1, AP2M1, AP3B1, AP3B2, AP3D1, APBA1, APBA2, APBB1, APC, APC2, APEH, API5, APIP, APLP2, APP, AQP4, ARAP1, ARCN1, ARFGAP1, ARFGEF1, ARFGEF2, ARFGEF3, ARGLU1, ARHGAP1, ARHGAP17, ARHGAP20, ARHGAP21, ARHGAP23, ARHGAP25, ARHGAP32, ARHGAP33, ARHGAP35, ARHGAP39, ARHGAP5, ARHGDIA, ARHGEF1, ARHGEF11, ARHGEF12, ARHGEF17, ARHGEF2, ARHGEF25, ARHGEF26, ARHGEF4, ARHGEF40, ARHGEF6, ARHGEF7, ARID5B, ARL2, ARMC10, ARPC5L, ARRB1, ARVCF, ASAP1, ASH2L, ASMTL, ATAT1, ATG13, ATG2B, ATG9A, ATIC, ATL1, ATN1, ATP1A1, ATP1A2, ATP1A3, ATP2A2, ATP2B1, ATP2B2, ATP2B3, ATP2B4, ATP5F1B, ATP5MC3, ATP6AP1, ATP6AP2, ATP6V0D1, ATP6V1A, ATP6V1G2, ATP6V1H, ATP8A1, ATP8A2, ATRX, ATXN2, ATXN2L, AVL9, BAD, BAG3, BAG6, BAIAP2, BAIAP3, BASP1, BCAR1, BCAS1, BCAS3, BCKDHA, BCKDK, BCL11A, BCL2L13, BCLAF1, BCR, BEGAIN, BICD2, BIN1, BLTP1, BLTP2, BLTP3B, BLVRA, BMPR2, BNIP2, BNIP3, BNIP3L, BOD1L1, BORCS5, BRAF, BRAP, BRD3, BRD4, BRD8, BRSK1, BRSK2, BSG, BSN, BTBD10, BTN2A1, BZW1, C17orf100, C1orf198, C2CD2, C2CD2L, C2CD5, CA2, CACNA1A, CACNA1B, CACNA1C, CACNA1E, CACNB1, CACNB2, CACNB3, CACNG2, CACNG3, CACNG4, CACNG7, CADM3, CADM4, CADPS, CADPS2, CALD1, CAMK1D, CAMK2A, CAMK2B, CAMK2D, CAMK2G, CAMK4, CAMKK1, CAMKK2, CAMKV, CAMSAP1, CAMSAP2, CAMSAP3, CAND1, CAND2, CANX, CAP1, CAP2, CAPN5, CAPRIN2, CAPS, CAPZB, CARHSP1, CARMIL1, CARMIL2, CARS1, CASK, CASKIN1, CAVIN1, CAVIN2, CBARP, CBR1, CBX1, CC2D1A, CC2D1B, CCAR1, CCAR2, CCDC136, CCDC177, CCDC6, CCDC85A, CCDC88A, CCDC92, CCDC93, CCKBR, CCM2, CCNL1, CCNY, CCNYL1, CCP110, CCSAP, CCT6A, CCZ1B, CD200R1, CD2BP2, CD44, CD47, CDC42, CDC42BPA, CDC42BPB, CDC42EP1, CDC42EP4, CDC50A, CDH10, CDH20, CDH22, CDH8, CDIP1, CDK11B, CDK12, CDK14, CDK16, CDK17, CDK18, CDK7, CDKL5, CDR2L, CDS2, CEND1, CEP170, CEP170B, CETN2, CFL1, CFL2, CHAMP1, CHCHD3, CHCHD6, CHD4, CHD5, CHGA, CHGB, CHL1, CHMP1A, CHMP2A, CHMP6, CHMP7, CHORDC1, CHRM1, CIAPIN1, CIC, CISD3, CIT, CKB, CKMT1B, CLASP1, CLASP2, CLCN6, CLDN11, CLEC2L, CLGN, CLINT1, CLIP1, CLIP2, CLIP4, CLMN, CLSTN3, CLTC, CLVS2, CMBL, CMIP, CMTM4, CNDP2, CNKSR2, CNNM1, CNOT10, CNOT12, CNOT3, CNP, CNR1, CNRIP1, CNTNAP1, CNTNAP2, COASY, COBL, COL19A1, COPA, COPB2, COPS5, CORO2B, CORO7, COX4I1, CPEB3, CPEB4, CPNE1, CPNE3, CPNE4, CPNE5, CPNE6, CPNE7, CPSF7, CRACD, CRACDL, CRBN, CRELD2, CRIP2, CRK, CRKL, CRMP1, CROCC, CRYAB, CSDE1, CSE1L, CSNK1E, CSNK2B, CSRP1, CSTF2, CSTF3, CTIF, CTNNA2, CTNNA3, CTNNAL1, CTNNB1, CTNNBL1, CTNND1, CTNND2, CTPS1, CTPS2, CTTN, CUL3, CUL9, CXADR, CYB561, CYB5R3, CYC1, CYCS, CYFIP1, CYGB, CYLD, CZIB, DAAM2, DAB2IP, DACT3, DAG1, DAGLA, DBN1, DBNL, DBT, DCAF1, DCAF10, DCLK1, DCLK2, DCP1B, DCTN1, DCTN2, DDAH1, DDB2, DDI2, DDN, DDX1, DDX24, DECR2, DEK, DENND1A, DENND4A, DENND4B, DENND4C, DENND6A, DENR, DEPDC5, DEPTOR, DGKB, DGKG, DGKH, DGKI, DHX29, DIAPH1, DIP2B, DIP2C, DIRAS2, DIXDC1, DKC1, DLG1, DLG2, DLG3, DLG4, DLGAP1, DLGAP2, DLGAP3, DLGAP4, DMD, DMTN, DMWD, DMXL1, DMXL2, DNAJA1, DNAJA4, DNAJB2, DNAJB4, DNAJB6, DNAJC5, DNAJC6, DNAJC8, DNAL1, DNM1, DNM1L, DNM2, DNM3, DNMT1, DNPEP, DNPH1, DOC2A, DOCK10, DOCK11, DOCK2, DOCK3, DOCK4, DOCK7, DOCK9, DOP1A, DPAGT1, DPY19L1, DPYSL2, DPYSL3, DPYSL5, DST, DTD1, DTNA, DTNB, DYNC1H1, DYNC1I1, DYNC1I2, DYNC1LI1, DYNC1LI2, DYNLL2, DYRK1A, EAF1, EBAG9, EDC3, EEF1A1, EEF1B2, EEF1D, EEF2, EEFSEC, EFHD2, EFR3A, EFR3B, EGFR, EHBP1, EHD1, EHD3, EI24, EIF2A, EIF2B5, EIF3CL, EIF3F, EIF3G, EIF3I, EIF4B, EIF4ENIF1, EIF4G1, EIF4G2, EIF4G3, EIF5B, ELAC1, ELAVL2, ELAVL4, ELFN2, ELMO1, EMD, EML1, EML2, ENAH, ENO1, ENO2, ENPP2, ENPP6, ENTPD3, EPB41L1, EPB41L2, EPB41L3, EPB41L4B, EPB41L5, EPG5, EPHA5, EPN1, EPN2, EPRS1, EPS15, EPS15L1, EPS8L2, ERBB4, ERBIN, ERC1, ERMN, ESD, ESYT1, ESYT2, EVL, EXOC1, FAF1, FAF2, FAM110B, FAM117B, FAM131B, FAM169A, FAM171A1, FAM171A2, FAM171B, FAM217B, FAM234A, FAM53C, FARP1, FARSA, FASN, FBXL20, FBXO2, FBXO41, FCHO2, FCHSD2, FGA, FGF12, FGF13, FHIP1B, FHL1, FIP1L1, FKBP15, FKBP3, FKBP8, FLNA, FLNB, FLNC, FLOT1, FMN2, FMNL1, FMNL2, FN3K, FNBP1, FNBP1L, FOXK1, FOXK2, FRMD4A, FRMD5, FRMD6, FRY, FSCN1, FSD1, FSD1L, FTH1, FXYD1, FXYD7, FYN, G3BP1, G3BP2, GAB1, GABARAPL2, GABBR1, GABBR2, GABRA3, GABRA4, GABRB2, GAD1, GAP43, GAPDH, GAPDHS, GAPVD1, GAREM1, GARNL3, GAS2L1, GAS7, GATAD2B, GBF1, GDA, GDAP1, GDAP1L1, GDI1, GDI2, GFAP, GGA3, GGT7, GIGYF1, GIGYF2, GIT1, GJA1, GLCCI1, GLUD1, GLUL, GLYR1, GMPR2, GMPS, GNA13, GNAI2, GNAO1, GNAQ, GNAS, GNB1, GNB2, GNB5, GNG12, GNG2, GNG3, GNL1, GNPDA1, GOLGA7B, GOLPH3L, GOPC, GORASP2, GPALPP1, GPATCH8, GPCPD1, GPHN, GPI, GPM6A, GPM6B, GPN1, GPR155, GPR37L1, GPRASP2, GPRC5B, GPRIN1, GPRIN3, GPS1, GPSM1, GPX1, GRAMD1A, GRAMD1B, GRAMD2B, GRB10, GRIK5, GRIN1, GRIN2A, GRIN2B, GRIP1, GRIP2, GRIPAP1, GRK5, GRM1, GRM2, GRM3, GRM5, GRM7, GSK3A, GSN, GSR, GSS, GSTM1, GSTO1, GTF2F1, GTF2I, GTF3C2, GTPBP1, GUCY1A1, GUCY1A2, H1-10, H1-3, H2AX, H2BC1, H3-3B, H4C16, HACD3, HARS2, HBA2, HBB, HCFC1, HCLS1, HCN1, HCN2, HDAC11, HDAC2, HDAC4, HDGF, HDGFL2, HDGFL3, HDLBP, HEATR5B, HECTD1, HECTD4, HECW1, HECW2, HEPACAM, HERC1, HGS, HID1, HINT1, HIP1, HIRIP3, HK1, HMGCLL1, HMGCS1, HMGN1, HMGN3, HNRNPA0, HNRNPA1, HNRNPA2B1, HNRNPA3, HNRNPC, HNRNPD, HNRNPDL, HNRNPH2, HNRNPK, HNRNPU, HNRNPUL1, HNRNPUL2, HP1BP3, HPCAL1, HPRT1, HPS5, HRH1, HSD17B4, HSP90AA1, HSP90AB1, HSP90B1, HSPA12A, HSPA1B, HSPA4, HSPA4L, HSPA8, HSPB1, HSPB6, HSPBP1, HSPD1, HSPH1, HTATSF1, HTR2A, HTT, HUWE1, HYCC2, IFI16, IFNAR1, IFT140, IGSF9B, IKBKG, IL6ST, ILDR2, ILF3, IMMT, IMPA1, IMPDH2, INA, INPP4A, INPP4B, INPP5A, INPP5F, IP6K1, IQSEC1, IQSEC2, IQSEC3, IRAG1, IRF2BP1, IRS2, ISCU, ITCH, ITM2C, ITPKA, ITPKB, ITPR1, ITPRID2, ITSN1, ITSN2, IWS1, JAKMIP2, JAKMIP3, JCAD, JMY, JPH1, JPH3, JPT1, JUP, KALRN, KANK1, KANK3, KAT7, KATNIP, KAZN, KBTBD11, KCNA2, KCNA4, KCNAB2, KCNB1, KCNB2, KCNC1, KCNC2, KCNIP2, KCNJ10, KCNMA1, KCNQ2, KCNQ3, KCNQ5, KCTD12, KCTD16, KHDRBS1, KHSRP, KIAA0513, KIAA0930, KIAA1191, KIAA1217, KIAA1549, KIAA1549L, KIAA1671, KIF1A, KIF1B, KIF1C, KIF21A, KIF21B, KIF2A, KIF5C, KIFAP3, KLC1, KLC2, KLC4, KLHL22, KNG1, KSR1, KSR2, KTN1, L1CAM, LAMTOR1, LARP1, LARP4B, LDHA, LEO1, LGALS1, LGALSL, LIMA1, LIMCH1, LIME1, LIMK1, LIN7A, LINGO1, LIPE, LLGL1, LMNA, LMNB2, LMO7, LMTK1, LMTK2, LMTK3, LNPK, LPIN1, LPIN2, LPP, LRATD1, LRFN2, LRP1, LRP4, LRRC47, LRRC7, LRRC75A, LRRC8A, LRRFIP2, LRRTM4, LRSAM1, LRWD1, LSAMP, LSM12, LSM14A, LSP1, LURAP1, LUZP1, LYSMD2, LYST, LZTS3, MACF1, MACROD2, MADD, MAG, MAGED2, MAGI2, MAGI3, MAP1A, MAP1B, MAP1S, MAP2, MAP2K1, MAP2K2, MAP2K4, MAP3K10, MAP3K5, MAP4, MAP4K4, MAP6, MAP6D1, MAP7D1, MAPK1, MAPK10, MAPK4, MAPK8IP3, MAPRE2, MAPRE3, MAPT, MARCKS, MARCKSL1, MARK1, MARK2, MARK3, MARK4, MARS1, MAST1, MAST3, MAST4, MAT2B, MATR3, MB21D2, MBNL1, MBOAT7, MBP, MCF2L, MCF2L2, MCTP1, MDH1, MDH2, MECP2, MED1, MEF2C, MESD, MET, METTL26, MEX3C, MFF, MFHAS1, MFSD6, MGLL, MGRN1, MGST3, MICAL3, MICALL1, MICALL2, MIEF1, MINK1, MIOS, MLC1, MLF2, MLIP, MLLT1, MOBP, MOCS2, MON1A, MON2, MORC2, MPDZ, MPP2, MPP3, MPRIP, MPZ, MRTFB, MSL3, MSN, MT1X, MTCH1, MTCL1, MTCL2, MTCL3, MTDH, MTFR1L, MTHFD1, MTMR1, MTMR10, MTMR12, MTMR3, MTMR6, MTMR7, MTOR, MTSS2, MTX3, MUC16, MVB12B, MVD, MXRA7, MYADM, MYCBP2, MYEF2, MYH10, MYH14, MYH7B, MYH9, MYL12B, MYLK, MYO18A, MYO5A, MYO9A, MYO9B, NAA10, NAB2, NAGK, NANS, NAP1L1, NAP1L4, NAPA, NAPB, NAPG, NASP, NAV1, NAXD, NAXE, NBEA, NCAM1, NCAM2, NCBP3, NCDN, NCK1, NCKIPSD, NCOA7, NCOR1, NCOR2, NDEL1, NDRG1, NDRG2, NDRG3, NDRG4, NEBL, NECAP1, NECTIN1, NEDD4L, NEFH, NEFL, NEFM, NEGR1, NEK1, NELFA, NELFB, NEU3, NEURL4, NF1, NFASC, NFIC, NGEF, NHERF1, NHSL3, NIBAN2, NICN1, NIPBL, NISCH, NKAP, NLGN2, NME2, NMT2, NOLC1, NOP56, NOP58, NOS1, NOVA1, NOVA2, NPDC1, NPEPPS, NPM1, NPTN, NPY1R, NRBP1, NRBP2, NRCAM, NRDC, NRSN2, NSF, NSFL1C, NTM, NTRK3, NUAK1, NUCKS1, NUCLEOLIN, NUDC, NUDT3, NUDT5, NUFIP2, NUMA1, NUMBL, NUP155, NUP214, NUP35, NUP62, NUP88, OCIAD1, OGFR, OGFRL1, OPALIN, OPCML, OPHN1, OPTN, OSBP, OSBPL1A, OSBPL3, OSBPL7, OSBPL8, OTUD7A, OTUD7B, OXR1, P2RX7, PACS1, PACS2, PACSIN1, PADI2, PAFAH1B1, PAFAH1B2, PAFAH1B3, PAICS, PAK1, PAK2, PAK4, PAK5, PAK6, PALLD, PALM, PALM2AKAP2, PALM3, PALS1, PAM, PANK4, PANX2, PARD6A, PBDC1, PBXIP1, PCBP1, PCBP2, PCDH1, PCDH19, PCDH7, PCDH9, PCDHB14, PCDHGC3, PCIF1, PCLO, PCM1, PCSK1N, PCYT1A, PCYT1B, PCYT2, PDCD4, PDE1B, PDE1C, PDE4A, PDE4B, PDE4C, PDE4D, PDE8A, PDE8B, PDHA1, PDLIM2, PDLIM4, PDLIM5, PDPK1, PDS5A, PDS5B, PDXK, PDZD2, PDZD8, PEA15, PEAK1, PEBP1, PEPD, PEX1, PEX14, PEX19, PEX5L, PFDN4, PFKFB2, PFKL, PFKM, PFKP, PFN2, PGAM1, PGBD5, PGGT1B, PGK1, PGLS, PGM1, PGM2, PGM2L1, PGM3, PGM5, PGRMC1, PGRMC2, PHACTR1, PHACTR2, PHACTR3, PHAF1, PHB1, PHB2, PHC3, PHF2, PHF24, PHGDH, PHKA1, PHKA2, PHKB, PHLDB1, PHPT1, PHRF1, PHYHD1, PHYHIPL, PI4K2A, PI4KA, PIAS1, PIEZO1, PIK3C2A, PIK3C3, PIK3R1, PIN1, PIP4K2B, PIP4P1, PIP4P2, PIP5K1A, PIP5K1C, PIP5KL1, PITPNC1, PITPNM3, PJA2, PKM, PKN1, PKN2, PKP4, PLCB1, PLCB3, PLCD1, PLCD3, PLCH2, PLCL1, PLCL2, PLEC, PLEKHA1, PLEKHA5, PLEKHA6, PLEKHA7, PLEKHG3, PLEKHO2, PLIN3, PLLP, PLP1, PLPPR4, PLPPR5, PLXNA2, PLXNB1, PLXNC1, PML, PMM1, PMVK, PNCK, PNISR, PNKD, PNKP, PNN, PNPLA2, PNPO, POGZ, POLR2A, POM121, POU3F3, PPA2, PPFIA1, PPFIA2, PPFIA3, PPFIA4, PPFIBP1, PPIG, PPIL1, PPIP5K1, PPIP5K2, PPM1A, PPM1E, PPM1H, PPM1J, PPME1, PPP1R10, PPP1R11, PPP1R12A, PPP1R12B, PPP1R12C, PPP1R13B, PPP1R14A, PPP1R14C, PPP1R16B, PPP1R3D, PPP1R3F, PPP1R3G, PPP1R7, PPP1R9A, PPP1R9B, PPP2R2D, PPP2R5D, PPP2R5E, PPP3CA, PPP3CB, PRDM2, PRDX1, PRDX5, PRDX6, PREX1, PRICKLE1, PRICKLE2, PRKAA1, PRKAA2, PRKAB1, PRKAB2, PRKACA, PRKACB, PRKAG2, PRKAR1A, PRKAR1B, PRKAR2A, PRKAR2B, PRKCA, PRKCB, PRKCD, PRKCE, PRKCG, PRKCI, PRKCQ, PRKD1, PRKD3, PRKG1, PRKRA, PRP4K, PRPF38A, PRPF40A, PRPS1, PRPSAP1, PRPSAP2, PRR18, PRR7, PRRC2A, PRRT2, PRRT3, PRUNE2, PRXL2B, PSAT1, PSD, PSD2, PSD3, PSIP1, PSMA3, PSMA5, PSMC1, PSMD1, PSMD2, PSMF1, PTBP2, PTDSS1, PTGES3, PTK2, PTK2B, PTOV1, PTPDC1, PTPN11, PTPN12, PTPN5, PTPN9, PTPRA, PTPRC, PTPRD, PTPRK, PTPRN2, PTPRR, PTPRZ1, PUM1, PURA, PURB, PXN, PYGB, PYGM, QDPR, R3HDM1, R3HDM2, RAB10, RAB11B, RAB11FIP5, RAB1A, RAB2A, RAB31, RAB39B, RAB3A, RAB3C, RAB3GAP1, RAB3GAP2, RAB3IL1, RAB3IP, RAB5B, RABEP1, RABGAP1, RABGEF1, RABL3, RABL6, RAC1, RAD23A, RAD23B, RAD50, RAF1, RALBP1, RALGAPA1, RALY, RANBP2, RANGAP1, RAP1GAP, RAP1GAP2, RAP2A, RAPGEF1, RAPGEF2, RAPGEF5, RAPGEF6, RAPH1, RASA1, RASA3, RASAL1, RASAL2, RASGRF1, RASGRF2, RASGRP2, RASSF8, RB1CC1, RBBP6, RBM10, RBM12, RBM12B, RBM14, RBM15, RBM15B, RBM17, RBM25, RBM26, RBM27, RBM33, RBM39, RBM6, RBM8A, RBMXL1, RBSN, RCAN1, RCC1, RCSD1, RELCH, REM2, REPS1, REPS2, RERE, RETREG2, RETREG3, RFFL, RFTN1, RFTN2, RGS12, RGS14, RGS3, RGS6, RGS7, RHOG, RHOT1, RIMS1, RIMS2, RIMS4, RIN1, RIPOR1, RMDN3, RNF146, RNF180, ROCK2, RPAP1, RPH3A, RPRD1B, RPS2, RPS27, RPS3, RPS6KA2, RPS6KA3, RPS6KC1, RPTOR, RRAGD, RRAS2, RRBP1, RSF1, RSRC2, RTKN, RTN1, RTN3, RTN4, RUFY3, RUSC2, RYR2, S100A13, SACK1H, SACS, SAFB, SAFB2, SAMD14, SAMD4A, SAMD8, SARM1, SASH1, SATB2, SAXO6, SBDS, SBF1, SCAF1, SCAF4, SCAMP1, SCAMP3, SCAMP5, SCAP, SCG2, SCG3, SCLY, SCN1A, SCN2A, SCN2B, SCN3B, SCRIB, SCRN2, SDC2, SDSL, SEC14L2, SEC16A, SEC22B, SEC24B, SEC31A, SEC62, SELE, SELENBP1, SEMA4C, SEPTIN2, SEPTIN4, SEPTIN5, SEPTIN6, SEPTIN7, SEPTIN8, SEPTIN9, SERBP1, SERINC1, SF1, SFXN1, SFXN4, SFXN5, SGIP1, SGPP1, SGTA, SGTB, SH2B1, SH2D3C, SH2D5, SH3BP4, SH3BP5L, SH3GL1, SH3GL3, SH3GLB2, SH3KBP1, SH3PXD2A, SHANK1, SHANK2, SHANK3, SHC2, SHISA6, SHISA7, SHISA9, SHROOM2, SHTN1, SIK3, SIPA1L1, SIPA1L2, SIRPA, SIRT2, SKIC2, SLC12A2, SLC12A5, SLC12A6, SLC15A2, SLC16A1, SLC16A7, SLC17A7, SLC1A2, SLC1A3, SLC1A4, SLC20A2, SLC22A17, SLC23A2, SLC24A2, SLC25A11, SLC25A12, SLC25A46, SLC25A5, SLC25A6, SLC26A6, SLC27A1, SLC2A11, SLC2A13, SLC2A14, SLC2A4, SLC30A3, SLC32A1, SLC35G2, SLC38A1, SLC39A10, SLC39A7, SLC43A2, SLC4A1, SLC4A10, SLC4A3, SLC4A4, SLC4A7, SLC4A8, SLC60A1, SLC6A17, SLC6A7, SLC7A11, SLC7A14, SLC7A2, SLC7A8, SLC8A1, SLC8A2, SLC9A1, SLK, SLMAP, SLTM, SMAP2, SMARCA2, SMARCC2, SMCR8, SMG8, SNAP47, SNAP91, SNCA, SNCB, SNCG, SND1, SNN, SNPH, SNRNP70, SNTA1, SNTB1, SNTB2, SNW1, SNX1, SNX11, SNX12, SNX15, SNX17, SNX2, SNX24, SNX27, SNX3, SNX4, SOD1, SON, SORBS1, SORBS2, SORCS1, SORT1, SOS1, SOWAHB, SOX10, SPAG9, SPARCL1, SPAST, SPATA2, SPECC1, SPECC1L, SPEG, SPEN, SPHK2, SPIRE1, SPIRE2, SPP1, SPPL2B, SPRED3, SPTAN1, SPTB, SPTBN1, SPTBN2, SPTBN4, SQSTM1, SRC, SRCIN1, SRGAP2, SRGAP3, SRI, SRP72, SRPK2, SRRM1, SRRM2, SRRT, SRSF1, SRSF10, SRSF11, SRSF2, SRSF3, SRSF4, SRSF5, SRSF6, SRSF7, SRSF9, SSB, SSH1, SSH2, SSH3, SSR3, SSX2IP, ST13, STAC2, STAT1, STBD1, STEAP2, STIM1, STIM2, STIP1, STK11, STK11IP, STK39, STMN1, STMN2, STMN3, STMN4, STOML2, STON2, STRIP1, STRN3, STRN4, STUB1, STX12, STX17, STX18, STX1A, STX1B, STX7, STXBP1, STXBP5, STXBP5L, STXBP6, SUB1, SUCLA2, SUCO, SUGT1, SUPV3L1, SV2A, SV2B, SYAP1, SYBU, SYN1, SYN2, SYN3, SYNE1, SYNGAP1, SYNGR3, SYNJ1, SYNM, SYNPO, SYNPO2, SYNPR, SYNRG, SYP, SYT1, SYT11, SYT3, SYT7, SYTL2, SYTL5, SZRD1, TACC2, TAF12, TALDO1, TANC2, TAOK1, TAOK2, TARS1, TBC1D10B, TBC1D15, TBC1D17, TBC1D22A, TBC1D24, TBC1D5, TBC1D9B, TBCD, TBCK, TBR1, TCEA1, TCEAL5, TCF20, TCF25, TCOF1, TCP11L1, TDRKH, TERF2IP, TESK2, TESPA1, TEX2, TGFB1I1, TGOLN2, THRAP3, THUMPD1, THY1, TIAM1, TIAM2, TIGAR, TJAP1, TJP1, TJP2, TKT, TLE4, TLN1, TLN2, TMC8, TMCC1, TMCC2, TMEM127, TMEM132D, TMEM151A, TMEM163, TMEM185B, TMEM192, TMEM230, TMEM245, TMEM25, TMEM266, TMEM278, TMEM51, TMEM63C, TMEM74B, TMEM94, TMPO, TMUB1, TMX1, TMX3, TMX4, TNC, TNIK, TNIP1, TNR, TNRC6B, TNRC6C, TNS1, TNS2, TOM1, TOM1L2, TOMM70, TOP2B, TP53BP1, TP53I11, TPD52, TPD52L2, TPGS1, TPI1, TPM3, TPPP, TPPP3, TPR, TPRN, TRA2A, TRA2B, TRAFD1, TRAPPC10, TRAPPC14, TRAPPC9, TRIL, TRIM2, TRIM28, TRIM3, TRIM32, TRIM36, TRIM46, TRIM47, TRIM56, TRIM9, TRIO, TRIP12, TSC2, TSC22D4, TSLIG2, TSN, TSNAX, TTBK1, TTC7B, TTLL12, TTYH1, TTYH2, TUBA1A, TUBA1B, TUBB, TUBB2A, TUBB3, TUBB4A, TUBB4B, TUBGCP2, TWF1, U2AF2, UBA1, UBAC1, UBAP1, UBAP2L, UBC, UBE2D3, UBE2K, UBE2O, UBE3B, UBE4B, UBR1, UBR4, UBXN1, UBXN2B, UBXN6, UCHL1, UCHL3, UCKL1, UFD1, UFL1, UGP2, UIMC1, ULK1, UNC13A, UNC13C, UNC5A, UNC5B, UNC5C, UNC79, UNK, UQCRC2, UQCRFS1, USF2, USP10, USP14, USP24, USP4, USP43, USP47, USP5, USP54, USP7, USP8, USP9X, UTRN, VAMP1, VAMP2, VAPB, VAT1, VAV2, VCAN, VCL, VCP, VCPIP1, VDAC1, VDAC2, VDAC3, VIM, VPS13A, VPS13C, VPS13D, VPS26B, VPS29, VPS35, VPS4B, VPS50, VPS51, VPS52, VPS53, VSNL1, VXN, WAC, WASHC2A, WASHC5, WBP4, WDFY1, WDFY3, WDR1, WDR11, WDR17, WDR20, WDR37, WDR44, WDR47, WDR59, WDR7, WDR77, WDR81, WDTC1, WHRN, WIPF2, WIPF3, WIPI2, WNK1, WNK2, WNK3, WRNIP1, XKR6, XKR7, YTHDC1, YWHAB, YWHAE, YWHAG, YWHAZ, ZBTB16, ZC2HC1A, ZC3H13, ZC3H14, ZC3H18, ZC3HAV1, ZC3HC1, ZDHHC5, ZDHHC8, ZFAND3, ZFP36L1, ZFP91, ZFR, ZFYVE1, ZFYVE19, ZNF365, ZNF638, ZNF740, ZNF830, ZNRF2, ZRANB2, ZZEF1
Column: 41467_2026_76929_MOESM7_ESM.xlsx-6_-_Untargeted_MS_-_AD_vs_NCI-gene_symbol; 41467_2026_76929_MOESM13_ESM.xlsx-Figure_5B-gene_symbol

Paper: PMC13518854 (part 1 of 2)
